Gene lists read by software from the paper's tables and supplementary files (Rummagene). Names were converted to human gene symbols, whatever the organism studied; row order is not kept.

Genes (579): AASDH, ABCA1, ABCC1, ABCC2, ABCC8, ABI3BP, ABLIM1, ACAN, ACSF3, ACTBL2, ACVRL1, ADAM2, ADAMTS6, ADCY5, ADGRG3, ADNP2, AGXT2, AHRR, AIM2, AKAP3, AKAP6, ALG12, ALS2, ANKRD28, ANKRD44, ANKRD61, ANO2, ANTXR1, AP3B1, APOH, AQP12B, ARFGEF1, ARHGAP10, ARID2, ARRB1, ASNSD1, ASPSCR1, ATAD3A, ATG2A, ATP12A, ATP13A5, ATRX, ATXN7L2, AUTS2, BAG4, BAG6, BCAS1, BCL9L, BCLAF1, BCORL1, BDKRB2, BECN1, BOC, C1QTNF9B, C2orf76, C5orf15, C7, CAPZA2, CARMIL1, CCDC12, CCDC66, CCND3, CCNE2, CCNG1, CCT6B, CD34, CD8B, CDC42BPB, CDH20, CDH7, CDHR3, CDK17, CDKN2A, CDON, CELSR1, CEP104, CEP290, CES1, CFI, CHAT, CHST4, CHSY1, CIP2A, CLCA1, CLCNKA, CLEC1A, CLPS, CLYBL, CMTR2, CMYA5, CNOT1, CNTN5, CNTNAP3B, COA3, COBL, COL6A6, COP1, COPB2, CP, CRB2, CRHBP, CSPG4, CST9L, CSTF2, CTIF, CTNNB1, CTSC, CTSO, CWC22, CWH43, CYP4X1, D2HGDH, DCANP1, DDX60, DEFB104A, DEFB113, DEPDC4, DEPDC5, DIP2C, DLG1, DMBX1, DMXL1, DNAH3, DNAI2, DNAJC21, DPH6, DRC11L, DTNA, DUOX2, E2F2, EBF1, ECE1, ECT2L, EDA, EGFL6, EGFLAM, EID2B, EIF2S1, ELF5, ELSPBP1, EMSY, ENOPH1, EPHA6, EPPK1, ERBB4, ERC1, ERCC8, ETV5, EVC, FAM111B, FAM131C, FAM8A1, FAM9B, FARP2, FBXO15, FBXO38, FCHSD1, FCRL1, FGFR1, FHIP2B, FLNC, FLT1, FMO2, FNDC1, FOLH1, FOXK2, FOXP1, FRMD1, FRY, FURIN, FUT9, FZD5, GABBR1, GABRB3, GAD1, GALNT17, GALNT6, GARNL3, GAS2L2, GCNT2, GIPC2, GIT1, GJA10, GJD2, GLB1L2, GLUD2, GNA15, GPAT2, GPATCH1, GPBAR1, GPC6, GPR179, GRHL1, GRHL3, GRHPR, GRIA4, GRM2, H3-3A, HEATR1, HELZ2, HKDC1, HNRNPU, HOOK1, HS6ST1, HSPB7, HTR1D, HTR3B, HTR4, HYDIN, IDH1, IFI16, IFI44, IL16, IL1R1, INO80, INPP5F, INTS10, IQCF6, IQUB, IRAG1, ISL1, ITGA2, ITGAM, ITGB1, ITIH1, ITPKC, JAK1, JPH1, KAZN, KCNH1, KCNJ5, KCNN3, KCTD20, KIAA1614, KIDINS220, KIF19, KIF20B, KIF3B, KIR3DL3, KLHL14, KLHL35, KMT2C, KPNA1, KRT20, KRT4, KRTAP13-3, KYAT1, LAMB1, LARP7, LGI1, LIMK2, LIN7A, LPIN2, LRMDA, LRRIQ1, LRRIQ4, LRRN1, LRRN4, LYRM2, MAGEB5, MAP10, MAP1A, MAP3K11, MASTL, MBTD1, MDN1, MEF2D, MELK, MET, MGAM, MICAL3, MICB, MLLT1, MLLT6, MMRN1, MN1, MOV10L1, MPC2, MRM1, MS4A1, MS4A6A, MTR, MUC16, MUC5AC, MUC5B, MUC8, MYH7B, MYO1D, MYO1G, MYO3A, MYO5B, MYO6, MYO9B, MYSM1, NALCN, NCOA3, NCOA6, NEB, NEBL, NES, NF1, NFS1, NHEJ1, NLRP13, NOS1, NOX1, NPAS4, NPAT, NPSR1, NR0B2, NR2E3, NRDC, NSD3, NT5C3A, NTSR2, NUCKS1, NVL, ODAD2, OGDHL, OPA1, OPN1SW, OPN5, OR10H3, OR11G2, OR11H4, OR14C36, OR2A7, OR2G2, OR2T2, OR2T4, OR2Z1, OR4F6, OR4P4, OR4S2, OR51I2, OR52D1, OR8K5, OXER1, PACSIN3, PARM1, PARP12, PARP9, PAXIP1, PCDHB7, PCDHGA8, PCM1, PCSK5, PCSK6, PDE10A, PDE1A, PDE5A, PDGFRA, PDHX, PDZRN4, PGPEP1L, PHF19, PHLDA1, PIK3CB, PLCE1, PLEKHA5, PLEKHG6, PLXNA2, PMS2, PNMA2, POU2AF3, POU3F3, PPFIA2, PPM1D, PPM1M, PPP2R3A, PPRC1, PRAG1, PRDM12, PREX2, PRH2, PROCA1, PROCR, PROSER3, PROZ, PRPF19, PRPF40B, PRRT1, PSPH, PTCHD1, PTEN, PTH2R, PTOV1, PTPN6, PYGO1, R3HDML, RAD17, RAD23B, RAD51AP2, RAPGEF3, RAPGEF5, RAPH1, RB1, RB1CC1, RBM22, RBM23, RBM47, RC3H2, RELN, RFLNB, RGS20, RIC8A, RIPOR3, RNF121, RNF145, RPS6KA3, RRP7A, RYR1, SACK1B, SACK1F, SAMD12, SAXO4, SAXO6, SCAI, SCAND3, SCNN1D, SCTR, SCUBE1, SEC16A, SEL1L3, SELENOI, SEMA4C, SERPINB4, SERPINB7, SFMBT2, SFT2D1, SHCBP1, SHISA2, SHPRH, SHROOM2, SHROOM4, SIGLEC1, SIM1, SKIC3, SLC18A3, SLC19A1, SLC1A2, SLC27A3, SLC35H1, SLC39A12, SLC4A10, SLC4A7, SLC5A5, SLC6A13, SLC6A7, SLC8B1, SLC9C1, SLC9D1, SLCO1B3, SLCO5A1, SLFN11, SLIT2, SMAD9, SMU1, SNED1, SNRNP48, SON, SOX5, SP100, SP140, SPAM1, SPATS1, SPEM1, SPINK5, SRPK1, SSX2IP, ST6GAL2, STAG2, STATH, STOX2, STRA6, STRC, STYXL1, SULT6B1, SYNE1, SYT12, SZT2, TAOK1, TAPT1, TARBP2, TATDN2, TBC1D1, TBC1D2B, TBC1D8B, TCF12, TCF3, TCF4, TDRKH, TEAD1, TET3, TEX38, TGFB1I1, TGM2, THAP12, THOP1, TIAM1, TIFA, TINAG, TLL2, TMED1, TMED3, TMEM143, TMEM17, TMEM63A, TNFRSF12A, TNNI3K, TNNT2, TNRC18, TNRC6A, TP53, TRIM26, TRIM56, TRPM4, TSGA10, TSHZ2, TSPAN10, TSPAN9, TTC39A, TTK, TTN, TUBA4A, UBA2, UBE2D2, UBQLNL, UBR4, UGCG, UGDH, UGT2A2, ULK2, UQCC1, URB1, URGCP, UROD, USH2A, USHBP1, USP21, USP40, USP54, USP9Y, UVSSA, VEPH1, VPS13A, VPS13D, VPS35, VPS45, VPS53, VWA3B, VWF, WASF2, WDR25, WDR75, WDR81, WDR93, WWOX, XAF1, XIRP1, XYLT1, ZBBX, ZBED8, ZC3HAV1, ZDBF2, ZFAT, ZFHX3, ZFP42, ZIC4, ZMYM3, ZNF366, ZNF536, ZNF572, ZNF595, ZNF599, ZNF683, ZNF716, ZP3, ZYG11A
Column: NIHMS593687-supplement-2.xlsx-Supplementary_table_3-Unnamed_1
Caption: tumor-specific (somatic) mutations were discovered in these 26 samples (average 27 mutations per sample, **Supplementary Table 3**)

Genes (379): AAMDC, ABCA10, ABCA5, ABCA6, ABCA7, ABCA8, ABCA9, ACHE, ADRM1, AFF2, AGAP2, AGPAT2, AIFM3, AKAP1, ALG8, AMELY, APPBP2, AQP11, ARHGAP9, ASPDH, ATN1, ATP23, AVIL, B4GALNT1, B4GALNT3, B9D2, BAX, BBLN, BCAS3, BIRC7, BRIP1, BSG, C12orf57, CA4, CACNA1C, CACNA2D4, CAPZA2, CARD9, CASKIN2, CCDC116, CCND2, CD7, CD9, CDC42EP4, CDCA3, CDK4, CDKN2A, CHCT1, CHIC2, CLCN7, CLDND2, CLNS1A, CLTC, COG1, COX6B2, CPNE8, CPSF4L, CRKL, CTDSP2, CUEDC1, CYBC1, CYP27B1, CYP39A1, CYRIA, DCTN2, DCUN1D1, DDIT3, DDX1, DDX3Y, DEFB113, DEFB134, DEFB135, DENND5B, DHFR, DHX40, DNAJC10, DNM1L, DTX3, DUSP19, DYNLL2, DYNLT3, EEF1A2, EEF1AKMT3, EFCAB3, EIF1AY, ELANE, EOLA1, EPHB2, EPX, EVPL, FADS6, FBXL14, FBXL18, FDX2, FDXR, FGD4, FGF13, FGF6, FIP1L1, FIS1, FKBP4, FLT3LG, FOXM1, FRZB, FZR1, GAB2, GADD45B, GAGE12H, GALR2, GCNA, GDF15, GDPD1, GEN1, GGTLC2, GLI1, GNAZ, GNB3, GNG8, GPR162, GPR22, GRIN2D, GSX2, GZMM, H3-3B, HEATR6, HELB, HIC2, HOXB7, HOXD11, HRH3, HSF5, HSFX2, ICAM4, IDS, IER3IP1, IGL, INHBC, INHBE, INPP5E, INTS1, INTS2, INTS4, IQSEC3, ITFG2, ITGB4, KCNJ16, KCNJ2, KCNS3, KCTD14, KCTD2, KCTD21, KDELR1, KDM5D, KIF5A, KIT, KLHL22, KMT5C, KRTAP9-6, LAMA5, LCN10, LCN6, LFNG, LHFPL3, LNX1, LPO, LRRC25, LRTM2, LRWD1, LSM7, LTBR, LZTR1, MAGEA11, MAGEA8, MAGEC2, MAP2K6, MAPK1, MBD6, MED13, MED15, MED16, MEF2B, MET, METTL1, METTL23, METTL2A, MFSD11, MIDN, MKNK2, MKS1, MPO, MRC2, MRPL38, MRPS23, MSGN1, MSI2, MTMR4, MTNAP1, MUC12, MUC17, MXD3, MXRA7, MYCN, MYDGF, NACA2, NACC1, NARS2, NBAS, NCKAP1, NDUFA13, NDUFC2, NELFB, NINJ2, NLGN4Y, NMRK2, NOG, NOTCH1, NRARP, NRIP2, NT5C, NT5C1B, NUP35, NUP85, NXPE2, NYAP1, OCLN, OR4D1, OR4D2, OS9, P2RX6, P3H3, PCDH11Y, PDGFRA, PFKL, PI4KA, PIAS4, PIP4K2C, PIP5K1C, PKP2, PLA2G7, PLEKHG6, PLOD3, PPIL2, PPM1D, PPM1E, PPM1F, PPP1R9A, PRAME, PRB1, PRB2, PRPSAP1, PRR11, PTPN11, PTPN6, PTRH2, RAB36, RAD51AP2, RAD51C, RAVER1, RBMY1A1, RBMY1J, RCAN2, RFX1, RGS21, RHBDF2, RIMBP3, RNF43, RNFT1, RPH3A, RPL6, RPS4Y1, RPS4Y2, RPS6KB1, RSF1, RSPH14, RTN2, S100G, SCFD2, SCNN1A, SDF2L1, SDK2, SECTM1, SEPTIN4, SERPIND1, SKA2, SLC16A5, SLC16A8, SLC25A27, SLC39A11, SLC7A4, SLITRK2, SMC6, SMG8, SNAP29, SOX9, SPANXN1, SPHK1, SPSB2, SPSB3, SRMS, SRRT, SRSF1, SRSF2, SRY, SSBP1, SSNA1, SSTR2, ST8SIA1, SUMO2, SUPT4H1, TAS1R3, TAS2R43, TBC1D3D, TBL1Y, TBX2, TBX4, TDRD6, TEAD4, TEN1, TENM4, TEX14, TGIF2LY, THAP7, THRSP, TLK2, TMEM185A, TMEM190, TMEM203, TMEM250, TNFRSF14, TNFRSF1A, TOP3B, TPI1, TPRN, TPST1, TRIM25, TRIM37, TRIM47, TRIM56, TRIM65, TRIP6, TSFM, TSPAN19, TSPAN31, TSPAN9, TSPOAP1, TSPY1, TSPY4, TUBD1, TUSC2, UBE2L3, UBE2NL, UBE2O, UCKL1, UFSP1, UGT2B17, USP32, USP35, USP9Y, VCF1, VEZF1, VMP1, VPREB1, VPS28, VSNL1, VWC2, WDR18, WNT5B, YARS2, YDJC, YPEL1, YPEL2, ZCCHC3, ZDHHC12, ZFY, ZNF280A, ZNF280B, ZNF358, ZNF705D, ZPBP
Column: NIHMS593687-supplement-2.xlsx-Supplementary_table_4-Unnamed_1
Caption: tumor-specific (somatic) mutations were discovered in these 26 samples (average 27 mutations per sample, **Supplementary Table 3**)

Paper: PMC4073211
